Gene lists read by software from the paper's tables and supplementary files (Rummagene). Names were converted to human gene symbols, whatever the organism studied; row order is not kept.

Genes (47): CXCL3 CSF2 CSF1 LAMC2 NFKBIZ SELE PTGS2 JAG1 SLC7A2 BMP4 SOX18 CXCL8 LTB CTHRC1 ATP1B1 FABP5 ACKR3 RND1 CXCL2 TNIP1 CSF3 CXCR4 SULF1 CTSK TFPI2 ADGRG6 C2CD4B NCOA7 SLC12A2 SOD2 MGP MMP1 PROCR MMP10 IL1A NFKBIA MAFF EGR1 IL6 PLA2G4C MGARP FERMT3 CD55 ICAM1 VCAM1 ESM1 CLU
Column: 41467_2020_17391_MOESM4_ESM.xlsx-Fig_2a-Differentially_expressed_genes

Genes (11): LAMC2 CXCL2 VCAM1 CXCL8 FTH1 NFKBIA MGARP SQSTM1 C2CD4B SELE PTGS2
Column: 41467_2020_17391_MOESM4_ESM.xlsx-Fig_2a-Unnamed_4

Genes (47): IL32 ATP1B1 EGR1 EGFL7 VCAM1 KLF2 SERPINE1 PTGS2 TNFSF4 PROCR TFPI2 ANKRD1 ALDH1A1 ITGAV ESM1 CXCL2 CXCL1 SELE HMGN2 COL4A1 SOX18 CCL2 MMP1 COL4A2 RNASE1 SLC7A2 PDGFB NOS3 NFKBIA CAVIN2 CLEC14A ICAM1 IGFBP4 CCN1 CXCL8 MMP10 AKAP12 C2CD4B KCTD12 MCAM CLU TGM2 F2RL1 MT2A APLN CTHRC1 PXDN
Column: 41467_2020_17391_MOESM4_ESM.xlsx-Fig_2a-Unnamed_8

Genes (77): ADGRG6 IL32 EGFL7 SULF1 MCAM CTHRC1 SQSTM1 CXCR4 MT2A NCOA7 CXCL3 EGR1 LAMC2 NOS3 SOD2 LTB AKAP12 CAVIN2 PDGFB MAFF RNASE1 CLU APLN CSF1 PTGS2 CCN1 COL4A2 PXDN CSF3 CD55 CCL2 ATP1B1 KCTD12 RND1 NFKBIZ MGP TNIP1 ANKRD1 ICAM1 TNFSF4 COL4A1 MMP10 VCAM1 MGARP SERPINE1 IL6 MMP1 PLA2G4C JAG1 CXCL2 FABP5 FERMT3 ALDH1A1 CTSK ACKR3 SELE BMP4 SLC7A2 IL1A SLC12A2 HMGN2 CXCL8 CSF2 PROCR TFPI2 NFKBIA ITGAV CLEC14A F2RL1 SOX18 C2CD4B CXCL1 KLF2 FTH1 IGFBP4 TGM2 ESM1
Column: 41467_2020_17391_MOESM4_ESM.xlsx-Fig_2e-Z-cores_and_source_data_for_generating_of_Heatmap_of_all_DEGs; 41467_2020_17391_MOESM4_ESM.xlsx-Fig_2e-Unnamed_5

Genes (13): CCL2 MCAM ESM1 SERPINE1 JAG1 ACKR3 CXCL8 EGFL7 NOS3 ITGAV COL4A2 SOX18 PTGS2
Column: 41467_2020_17391_MOESM4_ESM.xlsx-Fig_2f-Z-cores_for_generating_of_Heatmap_of_angiogenesis-related_DEGs

Paper: PMC7366657
